Source: Rummagene, which extracts columns of genes from supplementary tables. Genes are given as human symbols even where the study used another organism, and not in the table's order.

Genes (9): BLTP3B, CDKN1B, CTNNB1, GNAS, KRAS, LEKR1, MEN1, OR5L1, ZNF829
Column: 41467_2021_24812_MOESM4_ESM.xlsx-Recurrent_Coding_Mutations-Gene
Caption: of patients, pathology reports on metastases and/or the primary tumor were available (Supplementary Data **1**)  Supplementary Data 1

Genes (16): APC, ATRX, CDKN1B, CREBBP, CSMD1, CSMD3, DAXX, DMD, KRAS, LRATD2, MEN1, MYC, RB1, SETD2, TP53, TRRAP
Column: 41467_2021_24812_MOESM4_ESM.xlsx-Mutational_Enrichment-SYMBOL
Caption: of patients, pathology reports on metastases and/or the primary tumor were available (Supplementary Data **1**)  Supplementary Data 1

Genes (30): AKT2, ATM, ATR, AURKA, BRCA2, CTNNB1, EGFR, ERBB2, ERBB3, ERCC2, FGFR1, FGFR3, HRAS, KIT, KRAS, MTAP, MTOR, NF1, NRAS, PIK3CA, PIK3CB, PTEN, RAD51C, RB1, RET, RICTOR, TP53, TSC1, TSC2, VHL
Column: 41467_2021_24812_MOESM4_ESM.xlsx-Actionability-gene
Caption: of patients, pathology reports on metastases and/or the primary tumor were available (Supplementary Data **1**)  Supplementary Data 1

Paper: PMC8322054
